Paper: PMC8495166
Gene lists read by software from the paper's tables and supplementary files (Rummagene). Names were converted to human gene symbols, whatever the organism studied; row order is not kept.

Column: Table4.XLSX-Sheet1-ID
Caption: Click here for additional data file
Genes (1334): FLG MPP1 RIPOR2 BCL11B CD209 CCDC39 CD5 CD34 PRC1 RHOG USP13 SGO2 DOK3 PHLDA2 CDA MPHOSPH9 APOL6 NECAB1 TMEM86A LILRB1 ZNF704 CRACDL ARHGEF26 ATOSA CCL4L2 BATF2 MAP2K7 F11R SDS PCED1B MKX LAMA1 PPP1R3G APOC1 CD300E DAAM2 CDC42BPB GIMAP8 TNRC6C TRIM36 MAP3K20 NCR3LG1 PIP5K1A HMOX1 HLTF ST3GAL6 GIMAP6 TNKS NRIP1 IGSF21 RLF TFPI SLC35F2 CREBBP MSI2 SDSL GPR84 LILRB4 GPSM3 DDX21 TTLL4 CXCL9 PTAFR AOAH EDEM3 COL2A1 CCNT1 TIAM2 CSDC2 OPRD1 FPR1 BAIAP2L2 SYDE2 DLG5 CD163L1 LMTK2 LRIG3 SPP1 TBXAS1 CAMSAP2 IL12RB1 KIAA0040 F13A1 CD3E CASP1 SEMA6C ADAMTS3 MYO9A FGFR2 RAVER1 HSPA13 ADAP2 RUFY4 SOX9 REEP1 MYL12A GRTP1 CENPF CCNE2 LILRB3 BEX2 ZC3HAV1L TASL VAV1 FGD2 C1QTNF4 FGFBP2 MED1 SAMHD1 DOCK2 CFAP251 NPW TMEM255B HERC2 C3orf70 RGS10 BCL9L ITGAM CXCR3 TMIGD3 PTGS2 KIF14 GALNTL6 TANC2 SLCO5A1 RASSF4 KAT6B ATAD2 FAM131C PLAT TCF20 PILRA APOL1 DDI2 NRROS ADNP2 MAP4K5 MAPK8IP1 STAC2 KLHL15 MTBP PHACTR3 SCRG1 TRPS1 HLA-DRB1 PTPN7 ARHGAP9 CRY1 KLHL23 TMEM150B S100P MNS1 STK24 APOBR GZMK USP37 HPGDS NCOR2 TIPARP IGFBP5 GPR156 TNFRSF11A PLCB4 CD300A TLR2 HOOK2 BRPF3 ALDH1L2 IFI6 TOPBP1 GPR137B ZNF292 RB1CC1 POLH MTURN DOT1L PLCG2 IL4I1 FAM110B CACNA2D4 CX3CL1 BEGAIN MXD1 RCSD1 CCAR1 GMFG EP300 CD2 GIMAP2 FBXO5 TNPO2 KDM2A KIAA1671 SUCNR1 MUC1 THEMIS2 AKAP9 SHPRH EFS NTSR1 EZH2 S100A8 AHDC1 PRKDC HLA-DRA IFI27 APBB1IP SSX2IP TMEM176A GRN INPP5D ABL1 HLA-DPB1 CDK5RAP2 OAS2 ZNF770 SERTAD2 DUSP23 CACNG4 CD28 KLHL11 TRIM9 TLR1 ZFHX4 FAM167B AMPH SMAD3 PLCE1 BTK CYP51A1 TMEM37 APAF1 ADD3 GYPC RASGRP4 DLL4 RNASE1 CMTM4 E2F7 CHCHD10 PDPN CAPG ZIC4 DIPK2B SERTAD4 CYBA PCDH12 DEK LAPTM5 PRRC2A LGALS9 CHRDL2 WDR27 PNMA3 SNX20 ERCC6L2 CBX5 MBNL2 PCDHGC3 GIMAP1 MIS18BP1 SENP6 MKI67 LATS1 SOX8 RGS18 TNFSF13B IGFBP6 PHIP HLA-DQA1 USP49 PTGS1 TJP2 CCR1 SIM2 HK2 SELPLG TCF7L2 UAP1 FGL2 OAS1 MS4A14 HP1BP3 GARNL3 HSPG2 GPSM2 OSBP2 PPARG SIGLEC1 PBX4 GPX1 NBPF1 SLC46A3 ARHGAP45 MIDEAS CACHD1 TENT5C GCA PIK3AP1 SMC3 NFAM1 MIB1 GAS2L3 CD86 ARL10 GALNT16 PIMREG COCH NUAK1 FCER1G HLA-DOA LTB GTF2I ARHGEF15 CORO1A LPAR6 SUSD3 REV3L CEP70 SLAMF6 OPHN1 PARP10 CBLN4 SKI HSPA4L HLA-E TM4SF1 CAMKK1 SPN PGM1 PTK2B EPSTI1 BAALC SLAMF8 MX1 AXIN2 CCDC74A TUB PHC3 IFITM3 MCM2 TTLL7 TPR SERPING1 SLC7A1 NEMP1 SIT1 ENO2 PTPN22 CKLF NEFH SREBF2 CTSD SLC67A1 RASGEF1A PGBD5 GNAZ KANK2 IRF1 GRHL3 IL32 LY96 CD72 PTPRJ FCGR1A TRPM2 LRRC2 BTAF1 PTPRF MON2 ATP8B2 SAT1 MPEG1 CD3D FAM180A CFAP96 FIGNL1 CD300LF PLEKHM3 EEA1 LCP1 ZNF280C SAV1 SOX17 FAM216A CSF1 GSE1 BATF TMSB10 CYP2S1 NCAPG2 NPL USP2 CXCL10 LPXN NLRP3 CENPE UCP2 SOX6 MS4A6A AIF1 ADPRHL1 TOP2A WNT16 NKX3-2 HLA-A EMILIN3 ZNF430 RACGAP1 NEK1 BEND5 EPHB2 BACH2 PARVG AFF4 PTCH1 DOCK8 ENG USP34 NELL1 DCSTAMP RNASET2 C1orf162 AUTS2 CLCN5 PTPRC EIF3A IPO5 TBX5 DUSP4 NCKAP1L ZNF714 CCDC120 IL1RN SLC15A3 IFITM1 SNAP25 BEX4 SACK1D NUP205 PTPN6 ARHGAP25 IRS1 CKAP2L WNT10B MAGEB1 TCEAL5 TREM2 PRKCB RDH10 IFITM2 CAND2 FAM78A CD163 CALHM6 CLCNKB BIRC3 TRAPPC1 EBI3 PLEK PKD1 REEP6 OTULINL SHTN1 CSF3R CSF2RB VAMP5 EGFL7 TRPC4 AHI1 ARL11 UBE2L6 KDM6A SYCP2 OSTF1 XPNPEP2 GOLGB1 CERS6 IFI30 SCARF1 CHERP SIGLEC10 KNL1 CCBE1 IL18 CCRL2 OASL SQOR SYNGAP1 RGS1 HLA-DMA HLA-DRB5 VEGFC FCGR2A TTC28 TASOR2 BCL6 CLEC7A C2orf92 RSPO2 EPHA5 S100A9 CFI CACNA1G TFR2 S100A3 RAB30 CYTH4 TGM2 HAND2 SPEN LRP8 NEDD4L LRRC58 TMEM208 HASPIN DNMT3B PANK3 KMT2E HMGCS1 DDHD2 CXCL16 RAC2 ALOX5 BPTF NCF4 MLLT10 TMEM179 CACNA1B RASAL3 PDZD2 ECSCR RAPH1 MPP7 PKN2 NUP153 NRK CTSL TM4SF19 NAGS DNA2 PLCB2 MRC1 ESPN PARD3 ARHGAP33 ARHGEF4 TCIM SLC2A1 CTSB ASPN SLAMF7 ZNF512B BCL9 ZNF385B LILRA6 AGAP1 TNFSF12 MNDA PRUNE2 ZRANB1 CUL4A ABI3 CD74 GIMAP7 CD84 USH1C ISG15 KCNMA1 FRS2 CDC14B MCC ARNT IQGAP3 ABTB2 RAC3 TXNDC5 HECTD2 THBS3 CDCA2 TAF2 LOX MYSM1 ROBO4 TSPOAP1 ANP32E DBNDD1 IL17D KIF26A PPFIA4 GABRB2 MVP TCP11L2 MBOAT1 SEC24A HHEX SPICE1 MTCL1 LILRA5 LY6E COL14A1 GAB3 TMEM184A ZNF699 ZNF385C LNP1 CCDC85C PLAAT4 ACACA HLA-F RAMP3 PRKCH RAB4B CLDN12 SIGLEC15 EPB41 FCGR2C ULBP3 LDLR C1QTNF2 CSTB SOBP PRDM2 POGZ SEMA3D CD53 MRGPRF ANKRD50 ANK2 SEC24C BAG5 CCDC186 CD4 NUSAP1 PLS1 HOXA13 HECTD4 ADCY1 RAB11FIP5 PITPNM3 EDEM2 GPR34 SCUBE2 SAP30 CIT PSIP1 CDH24 EDN2 TBX4 FOLH1 BEND6 RCOR1 C1QA GGTA1 CKAP2 ULBP1 RPRD2 P2RY6 AKNAD1 SLC13A3 PRKAB2 GNLY SCML2 SLC35D1 HLA-B IFIH1 AFDN LCP2 HAVCR2 NFAT5 GJC1 MMP23B GNB4 CHAMP1 SMG6 CLEC3B RORA NEURL3 KIF20B OSCAR RBBP6 SLA TIE1 PRPH ATL1 FABP4 IL17RB GTF3C4 FUCA1 GJA4 ESRP1 RSAD2 STX8 IFI35 TLR8 DNMT1 GRAMD2A CEP85 CD48 PGAP1 CHD6 ABI3BP IDO1 CEP295 LSS ME1 GPR157 CNTLN CD68 TNFRSF1B VAMP8 C5AR1 ABTB3 GPR153 GBP1 ENHO MYCT1 RERG CD52 SESN3 KRT16 EFNA3 DEF6 CAMSAP1 SIX4 KIF11 TCEA3 SIRPG LAT2 AMIGO2 SCX KIAA1958 NUP58 SMC4 GBP4 MYO1G KMT2C BUB1B HYAL2 COL27A1 FYB1 JPH3 EML1 JMJD1C MBP C1QTNF3 PTPRE CSF1R RIPOR3 ITPR3 UBR5 F10 LILRB5 RBP7 INCENP LY86 ASH1L ICAM5 DZIP1 LILRB2 ROBO1 KCNH3 ST14 FOXO3 CTSZ TET1 ZNF395 ZBTB10 TST HCK CHD2 LPAR5 TMEM38B NEDD4 TLR4 GLRX PRKCA TYROBP MRI1 MILR1 MORC3 SPIN4 C3 MXI1 MSR1 CCR5 TMEM176B C8orf88 COL24A1 CTSS KNTC1 OSM SLC49A3 FERMT3 JAML SLC22A1 TUFT1 APOL2 TMEM47 CLEC4A TCIRG1 CERKL SCARB1 NR4A1 C14orf132 HES2 PKP1 CCL28 SLC25A25 PER3 ZNF664 CDK19 LYZ DICER1 ATP6V0D2 HSD17B6 SIRPB2 ESAM SH3BP5 NECTIN2 STAG1 RIF1 ZBED6 FTL CLEC14A SLC11A1 APLNR CCDC14 CIITA IFI27L2 CYBB KIF1B HACE1 BTG3 SASH3 HOXA6 ESCO2 IL2RG RTL6 BORCS6 STAB1 CETP SIGLEC14 SLCO2B1 ATP11A HADH IRF5 ZXDB TMPO IGSF6 PACSIN3 PDZD8 ARHGDIB ZNF521 CD79A NBPF9 VMO1 P4HA1 CSPG5 TAP1 RAMP2 SPINT2 PDGFA SNCG CFAP97 SIGLEC7 ADGRA3 TNFSF10 PXYLP1 MMRN2 CSTA VSIG4 NPIPB15 MYC ZNF711 ADAM11 CD14 WDFY4 ARPC1B C1orf21 CD300C SH3GL2 ZNF367 NTN3 SLC37A2 PLEKHG4 C2 TCF12 TPP1 IKZF1 ARID1B ADA2 RNF144A SACS PCP4 RTN4R TRAPPC6A ASPM ARG2 LMO2 LYL1 SCAI BST2 SELL UBE4B DYRK1A ANGPTL7 SNAP91 CAPN6 PAXBP1 CHDH FXYD5 CXCR4 ZMYND15 RENBP IGF1R C1QB HFE LPAR3 COL9A1 HCST EVI2B PHF19 RBM47 ARHGAP32 MEIS2 SMC2 DUSP6 CDKL1 ATP6V0E1 FAM162A PDE1B TRPV3 CIART BIN2 GNGT2 KIF15 SRPK2 SPI1 TIPE3 PSD3 MS4A7 C1QC GPRASP1 USP25 LIPG MAN2A2 NT5DC3 ALDOC GJA5 TFEC LRP5 AMOT BARD1 KMT2D SLK ECT2 ZNF460 HK3 DYRK2 FPR3 WNK2 RDX TIPE2 C3AR1 CIC CRYBA2 CPM YEATS2 TMEM25 MAFA HACD2 PDGFB AHNAK2 CLEC2B PSMB8 TENM3 AGO2 TRIO C1QL4 HS6ST2 SIX3 HLA-C FAN1 CASP8AP2 TSTD2 PTPRD PSTPIP1 ARHGAP15 ANKRD26 CLCN4 SCIMP CSRP2 IL2RA GLI1 BCL2A1 CCL4 GSAP EYA4 TRIM2 BEX1 ANPEP TLR7 CYTIP SOX18 CARM1 EEF1A2 BRIP1 GASK1B CCL3 FOLR2 CKAP5 CXCL11 RNF169 MICAL3 NIBAN1 POU2F2 ZBTB21 CCL8 CD40 CDH23 DST GBGT1 TNIK SULT4A1 CSF2RA DDN FCGRT NPC2 ANGPT4 ADAMTSL4 VWCE MNMIP1 ACP5 FCGR3A JOSD2 TNFRSF14 DIRAS1 AK4 SLC25A20 RAD21 ARID5B SLC43A2 PCID2 GRIK1 PM20D2 WNT11 NFIX ZKSCAN8 ABCA5 CCDC117 LRFN4 PEX39 ACY3 RALGAPA1 LGI2 CNKSR2 R3HDM1 UBA7 HCLS1 ZNF236 CRYM LGALS3BP PTPRS CCL18 ESYT3 CARD11 NANOS1 CEBPA KLF4 MEX3B HLA-DQB2 BNIP3 RNASE6 PROSER3 LGALS7B CENPL INSIG1 GZMA INA HLA-DPA1 CD7 KIF21A HLA-DQA2 FMN1 RTP4 EVC DNAH10 BLVRB LST1 B2M UBXN2B RANGRF DOK2 POMK TNFSF8 OTUD7B CNTFR DEPDC1 CRACD DENND1C CDON RIPPLY3 CYP24A1 PSMB10 CCL2 RBM15 PDK1 TAFA5 HSPB6 NF1 IL11RA CD33 KDM3A C16orf54 C17orf107 SIRPA FBXO21 SMAD9 GATAD2B ZSWIM5 ITGB2 SPSB4 BARX1 PECAM1 SGCD PABPC3 NKG7 BCL7A BCL2L11 TIMP1 PRF1 ANKRD22 ANLN NFIL3 CA9 WAS GPIHBP1 CMPK2 CHRM4 STK26 STIL CD200 ADAM33 SLC25A36 RAP1GAP TMSB4X PIK3R5 MED13L TUT4 PHLPP1 BTN3A2 WRN ADAMDEC1 RRP1B PLEKHO2 PYGL KDM4B MMS22L GABPB2 TRIM21 SIGLEC9 TFDP1 SERPINA1 ARHGAP30 SECTM1 UNC119B TMEM273 PF4 ADAMTS18 MMP9 FLNC ARHGAP27 STXBP2 OSBPL8 FLRT1 SH3TC1 LCK SIRT1 NCAPD3 HSD3B7 IRX5 LTBP2 ZNF713 SH3PXD2A VGLL4 SAMD5 ADGRL4 PPM1E ACSL5 HELLS IGSF9 B3GALNT2 SRGN DOCK7 LGR4 NFATC4 RFX7 CD37 RHOC IGFBP7 ARHGAP11A TP53BP1 PPFIBP1 KIF1A CIMAP1B KLF5 JPH1 OTUD3 VASP CPLANE1 CCP110 GOLGA8A RSF1 SCAPER SNCB DPYSL4 ANKRD36C IL10RA P2RY13 LY6H CDH5 FAAH PLVAP CASTOR2 GNA15 HLA-DMB PYGO1 MPP2 TMTC2 TMEM229B MFNG PDE4D POM121 MAGEB2 TXNDC16 IL1B SCD TMEM240 ESPL1 IFI44L LILRA1 CLDN5 XPOT AASS VSIR SETBP1 PMAIP1 TTK TRPV2 TRIM22 LAMA3 ARRB2 MTA1 CD93 LAG3 FASN STRN3 MS4A4A AGA BLTP3B LMO7 CBS WWP2 CST3 GXYLT2 PRRC2B LRRC25 PCDHGA9 CEP170B SAMSN1 UBR3 ZFP69B ZNF503 PRDM1 C21orf91 HBA2 TMC8 SLC9D1 ARHGAP4 APOL3 KANSL1L SLC7A7 NCF2 RAB20 HLA-DQB1 COLGALT2 ITGAX FARP1 CDCA7 KAT6A MYO1F ZNF644 FOXJ1 CLEC4E JAK3 NCF1 TCF19 PSMB9 CCL5 ATP13A3 SNX10 CEP97 LRRN4CL GZMH IL15RA SRPK3 PYCARD MLKL ITGAL HSPB8 GIMAP4 CYP26B1 LAIR1 TYMP CARD16 ZNF467 OSTN TRIM29 USP1 FCGR2B APOE GABRQ RAB23 IRF8 CCDC88A GPRC5A TTC3 ADGRE2 ALOX5AP ERBB3 AHRR GPR65 AMOTL1

Column: fgene-12-699385.nxml--ID
Caption: osteosarcoma prognosis among the 272 stromal- and immune score-related DEGs in the TARGET dataset (**Table 1**)  Univariate Cox regression analysis for prognosis-related stromal-immune score-based genes in osteosarcoma. The bold value represent the signature-related genesLAIR1PRKCHGPR65CASP1ARHGAP25ARHGAP30CD163CD209MS4A4ASLC7A7CEBPAGIMAP1ACSL5EVI2BSMAD9HCLS1CSF3RLGALS9IL10RALILRB2LILRB5APBB1IPHAVCR2APOL2LRRC25ARHGDIBARHGAP9SAMHD1RASGRP4SLC43A2APOEBIN2C1QBC1QAC1QCCD14CD37CD53FOLR2COCHCTSSCYBB
Genes (38): DOCK2 DOK3 PIK3R5 PPFIA4 FTL FAAH POU2F2 SLCO2B1 LY86 MPP1 PLEK GYPC FCGR2A MSR1 GJA5 C3AR1 VSIG4 GJA4 IL2RA ITGAM LCP2 MFNG CYP2S1 TLR2 FCGR2B TYROBP LY96 ENG NCF4 FCER1G CPM NPL CSF2RB PILRA ESPN VAV1 NFAM1 TNFSF8

Column: fgene-12-699385.nxml--ID_1
Genes (38): CEBPA LILRB5 C1QB APOE CYBB SLC43A2 LILRB2 SMAD9 ARHGAP9 CD209 ARHGAP25 ARHGDIB IL10RA GIMAP1 LRRC25 ARHGAP30 C1QC SLC7A7 MS4A4A CTSS RASGRP4 CSF3R BIN2 LGALS9 ACSL5 C1QA SAMHD1 PRKCH APOL2 GPR65 LAIR1 CD37 HAVCR2 CD163 CD14 HCLS1 CD53 CASP1

Column: Table6.XLSX-Sheet1-ID
Caption: Click here for additional data file
Genes (632): SLC11A1 NMRK1 NCF4 CXCL13 LCP1 CORO1A ARHGAP4 GAB3 HLA-DQB1 LCP2 HNMT SLAMF8 CD52 SELL CD300E DAB2 EPHX1 GASK1B NCKAP1L CLEC2B PTPN3 IFI44L SLA LILRB3 IL10 CCR1 MYH9 CD59 ARHGAP45 SH3BP1 CMPK2 TMEM127 CDH5 TYROBP HTRA1 PSMB9 TNFRSF14 CALHM6 IL13RA1 DOCK8 TNFSF10 CCR5 FCGR3A NPC2 TMEM140 JAML SIRPB2 CCL4 CLDN23 APOC1 OAS1 TK2 ANPEP ARHGAP25 HK3 ARRB1 CD14 DHX58 ITGAM GIMAP7 TMEM37 TEK GPR84 LGALS1 RTP4 SLC1A3 RALB TGFBR2 CSF3R IL15RA HCLS1 PLSCR1 KLHL23 LILRA6 SLCO2B1 FAM78A SAMD9 GIMAP1 RBM47 PIK3CG IL2RG DYNLT5 PTGS1 GZMA KLHL6 F13A1 IL10RA VAMP5 STAB1 MLKL CTSS PITPNM3 PTPN22 SAMSN1 HCST TST CD63 DENND2B STAT1 EMILIN3 CARD16 NPL HLA-E GIMAP4 CPE LILRB2 CD84 JCHAIN CAPG ST14 SPN ARHGDIB CYBA FGD2 LGALS2 LAIR1 GBP2 FOLR2 LPAR6 C1QTNF6 EMB CLEC4E IFITM1 MUC1 CDCP1 OAS2 ESPN SLC46A3 LPXN BATF MXI1 PIK3IP1 CLEC7A SPI1 CYP2S1 CCL2 GBP1 APOL1 PLTP FES LACC1 BORCS6 GJA5 TLR2 SDSL SUCNR1 MID1IP1 IFIT1 PTK2B GPR137B C1QC PARVG APOBEC3G MVP DDN BIN2 CELF2 F11R FCGRT HAVCR2 TMSB4X RHOC HYAL2 HLA-DPA1 PPFIA4 ARL11 SERPING1 DOCK2 UBA7 EPDR1 CXCL12 CTSZ TPST2 ATP6V0E1 ENG DNASE1L1 IRF8 GJA4 LRRC25 HLA-B TLR7 HSD3B7 ADA2 LILRB1 CIMAP1B WDFY4 FERMT3 VAMP8 CD163L1 PDCD1LG2 DOK3 RASSF4 APOL2 GNA15 RASGRP3 DPYD SNCB MYO1F APOL3 CCDC71L LYZ CD74 NCOR2 SLC43A2 TMT1A CX3CR1 C3 FMO3 CREBL2 NECTIN2 KCNJ5 SEMA3G OLFML3 SOX17 PLS1 SH3RF3 C3AR1 RNASE6 NKG7 SOWAHD NRP1 LMO2 IL12RB1 FCGBP ZYX FCGR2A IFIT3 PIK3R5 TPP1 HLA-DRB1 CXCL16 ATP6V0D1 IL17RA UCP2 LAPTM5 CTSL GPX1 S100A9 MPP1 SIT1 PSAP CD3E SAP30 BATF2 GMIP NLRC5 MYL9 SQOR TRPM2 C1RL PILRA CD3D DDX60L CXCR6 CASP10 TMEM176A PRKCD CTSB KIAA0930 CX3CL1 HLA-DQA1 TAP1 CD79A RAC2 PLA2G4C GPR34 TNFSF8 COLGALT2 NXT2 CXCR3 AMPD3 CD300C C5AR1 CD163 RIN3 APOBR CCR2 TNFSF12 CRYBB1 VSIR APBB1IP ATP6AP2 IRF1 COL15A1 PLEK TBXAS1 BNIP3 STAT5A PTPN7 FPR1 IGSF21 GRN LCK CASP1 VSIG4 IFI27 HPGDS CLEC5A GNS DOK2 MSR1 ITGAL FGL2 CD28 TXNIP IRF5 MS4A6A IGFBP7 EPSTI1 MS4A7 NAGPA ARPC1B RASSF2 RENBP FMNL1 GGTA1 SHISA5 C1orf162 SLAMF7 LACTB TASL GSAP PLAAT4 SERPINA1 TIAM2 LY96 SIGLEC9 ARHGAP18 LTB IGLL5 NRROS SIGLEC1 RASGRP4 ABI3 NPW CCRL2 TCN2 PRKCH KLHL17 STX4 LPAR5 GLIPR2 ACTA2 DENND1C BTK DCSTAMP IFI6 LAT2 PECAM1 COCH CD2 CISH SDCBP TFEC GPIHBP1 MTA1 ZNF711 MPEG1 PTPRC MS4A4A THEMIS2 OR51E1 C1QB MMP19 CD7 SLC37A2 HLA-DMB FTL LTBP2 LGMN PTAFR CD68 NCF1 CFI SLC49A3 CASS4 GIMAP8 BST2 SIRPG SAMHD1 DENND2D IRAG2 LYL1 INPP5D CARD11 APOBEC3C CYTH4 C1S POU2F2 LY86 IGSF6 MYC CEBPA PARP10 RIPK3 CSF2RA CXCL10 CPPED1 HERC6 CARD6 VMO1 CCL5 BCL7A CAPN1 CTSD CTSA ACSL5 PSME1 B2M NMI HCK CRYBG1 PARP12 LGALS9 ARHGEF3 IFI30 C2 RAMP3 THSD1 TMEM176B MBP SLC67A1 FPR3 MS4A14 FYB1 CLEC4A SASH3 RFTN1 LGALS3BP CST3 PTPN6 TMEM229B SHTN1 TRIM22 DRAM1 MNDA EDEM2 PSMB10 ANKRD22 IFI35 PDK1 CPM IKZF1 SECTM1 SRGN HLA-F TMEM86A SHFL UBE2L6 IL32 CSF1R CASTOR1 LILRB4 PODNL1 GPR65 TAPBPL CD53 SCARF1 TREM2 CCL8 HLA-DRA HLA-A DUSP6 P2RY6 CYTIP CD48 CSF1 CD5 PTPN18 PDE1B MX1 CLEC14A MTURN TRPV2 LFNG TMC8 TLR4 APLNR FAAH ARHGAP30 GMFG HGF DUSP4 HADH TWF2 LRRC8D TNFRSF11A ITGB2 CYBB PARP9 COMT SNX29 GAL3ST4 SH3TC1 SIRPA FCGR1A CKLF CSF2RB AIF1 PTPRO GBP4 TLR1 GIMAP2 GYPC CD86 RCSD1 SIGLEC7 PSEN2 CD247 TYMP PSME2 FCGR2B CACNA1B HOMER3 AMIGO2 VWA5A IL18 PRF1 S1PR1 MMP11 CSTA TMEM273 EBI3 SNAP91 ADAP2 TNFRSF1B HLA-C CD4 NLRP3 GPNMB LAP3 IFITM3 VAV1 SP140 FCGR2C CBS AFMID FCER1G PLA2G15 CFH SLC15A3 NCR3LG1 CYSLTR1 CD82 CACNA2D4 SLC7A7 PRDM1 HLA-DPB1 ACSL4 GIMAP6 RILP SNX20 PSTPIP1 DEF6 RNASE1 FUCA1 ITGAX MYO1G LILRB5 CLEC3B PLCB2 PSMB8 LST1 CNN2 IFIH1 SIGLEC14 ALOX5AP TMIGD3 TNFSF13B TRANK1 EVI2B APOL6 COL11A2 SLAMF6 MFNG FAM162A RAB3IL1 GCA HMOX1 OTULINL HLA-DRB5 HLA-DMA CD40 NFAM1 MRC1 ECSCR C1R SLC9A7 SELPLG CD300A PCED1B CD33 GLRX VNN1 WAS PPARG SAMD9L GPSM3 APOE TIPE2 GLIPR1 SAT1 PTPRE LAG3 PCOLCE CD180 CD37 HLA-DOA PYCARD TMEM150B PTPRJ CD209 PLEKHO2 ARHGAP9 ADGRE2 ST6GAL1 NCF2 ATP6V1E1 RSAD2 RHOG CFAP251 IL2RA VCAM1 GGT5 MILR1 CD93 PIK3AP1 C1QA RNASE2 ISG15 MAP3K5 CIITA

Column: Table5.XLSX-Sheet1-ID
Caption: Click here for additional data file
Genes (650): MANBA RGS5 UBE2E2 FBN1 PTGS1 LGMN NRROS SDCBP RAB7B APOL2 CLIC2 GLB1L2 KIAA1549L LILRA1 GLIPR1 TLR2 CDK18 B4GALT1 LKAAEAR1 FOLR2 TP73 ITGB5 SAMD11 GASK1B C1QTNF6 DLX4 ISLR TEK EPHA3 GYPC ARSL TSPAN18 FNBP1 FPR1 CNTN1 SLCO2A1 TIPE2 TMC8 MPP1 HIC1 SH2B1 IKZF1 FCGR2C RNASE1 NTN4 CAV1 FCGR2B TMEM176A CYBB DPYD NFATC2 FDXR MDGA1 TNFSF10 LGALS3 CSF3R DEPP1 APOL6 RPL13 GLMP XAF1 SH3TC1 HLA-DMB PLEKHS1 NUDT14 LDB2 NFAM1 RHPN2 CLEC1A TYROBP NCKAP1L HAND2 COL6A2 HLA-DPB1 BANK1 CD209 ITGB2 ESPN SORL1 CD37 ROBO4 FTL S100A16 LRRTM1 CTSH FBXL7 RECK STAT5A HEPH SCIMP C1RL GUCY1B1 VWF RBPMS TGFBR2 CD82 PRR36 COL3A1 SLC43A2 ELK3 CD34 LILRB5 CTSO LIMA1 CTSB MYO1F ECM2 PDGFRB SFRP4 IL18 HLA-DOA PRICKLE2 CD3E FOXA2 CGREF1 GJA4 EDIL3 CPNE5 TNFSF13B CTSL CD74 ESAM GAS1 CRYBB1 ACOT7 PSTPIP2 BNC2 PTAFR C5AR1 CSF2RA GALM SLC15A3 C2 PLPP3 MMP2 LURAP1L NIPA1 SAC3D1 NNMT CDA LILRB2 FAR2 TMIGD3 BAIAP2L1 SPTLC3 LY96 SMAD9 SSPN CASZ1 PTPRG KIF25 GBP2 GAPT CYP7B1 SLCO2B1 PHOSPHO1 MS4A14 ACTA2 SDS FPR3 ADGRF5 MYO16 KCNE4 PLEK TCN2 NGEF MYH9 IRF8 COCH EVI2B TMCC2 EMILIN3 CDH5 TNFAIP6 RHBDL2 TDO2 ANTXR1 DYNLT5 VCAM1 CH25H IL10 COL15A1 FYB1 MSR1 HOMER2 TREM2 ZNF521 SULF2 SOX17 BCL6B MNDA SCN1B KIAA0930 DDIT4L CTSS SAMHD1 GPR65 LCP2 ACSL5 FOLR1 HGF CAV2 ROR1 PLEKHO2 HMCN1 IRAG1 CALCRL AKT3 GPR34 PLK2 CALD1 FBLIM1 IL13RA1 ARHGDIB RBM47 NCF2 PIK3IP1 ITGAM SEMA3A TMSB4X PMEPA1 TM4SF1 CRISPLD1 STAB1 MID2 GBP1 COL14A1 HTR2B NLRP1 ARHGAP29 CSF2RB UBE2S CLEC3B AIM2 ADGRL4 OLFML3 RCOR2 CTXN1 SAMD9L P4HA3 FABP4 FGL2 ACTG2 RIPK3 LGALS9 GEM RASSF7 SIRPA FCGR2A FAP ACAT2 PTPN3 GLT8D2 GNG12 TLR4 ODAD2 NECAB3 PRKCH PLD4 ABCB6 SIGLEC9 C14orf180 PARVG COL5A3 UBE2T UBA7 AGTR1 ZFP36L1 BLNK RAMP3 GIMAP1 LPAR6 CD163 PTGFR NFKB1 SLC35E4 B3GNT2 FGD2 LACC1 BASP1 THY1 GPR161 NUDT8 PTCH1 RFTN1 LGR6 MTUS1 NHSL2 ARHGEF3 HCLS1 TLR8 UQCRHL ITGA11 PCDH12 CAVIN1 MESP1 SALL1 SASH3 HLA-DMA LRRC25 GALNT14 MAP3K14 TNS1 GSDME HLA-DPA1 LYVE1 PARP10 ARHGAP18 RAB3A ABI3BP APOL3 CLEC14A CARD11 GPR85 CIITA MXRA5 ADAMTS4 ERAP2 RASGRP4 VSIR DUSP26 COL4A1 KDR C1S ADAM12 SH3BGRL THSD1 BHLHE22 HACD4 ARHGAP9 HLA-DQA1 GADD45A STEAP1 SIRPB2 MS4A6A CCDC3 OTULINL FBLN5 TASL PPFIA4 MRC1 C3AR1 C1QB SH3RF3 TMEM140 KLHL17 PHLDB2 SYNC BDKRB2 CSTA ECSCR CD14 RUBCNL EHD2 TMEM176B FAM162A LOXL1 TMEM64 CORO1A IGFBP7 MMP20 PTCH2 RNASE2 CRYBG1 CXADR IGFBP4 ARHGAP30 MYOM2 GLIPR2 CEBPA LRRC32 PDK1 CD52 DYSF GALNT15 HRH1 MFNG STOM TM4SF18 NXN ITGA5 PRSS23 APBB1IP LPXN LUM ADGRG1 ABCA3 SLC8A3 CCDC80 EGFL6 AFMID APOE GPR84 PROSER2 C1QA GIMAP7 CLEC5A IGSF6 CPNE7 SLC7A7 SLC25A4 FANCE TMEM38A JCAD TRANK1 ZNF697 SH2B3 SNRPE NPL CD248 COL6A3 CCL2 APOL1 TNFSF12 MPEG1 COL16A1 FAAH SAT1 TIE1 MVP ENTREP1 CASP1 TIMP2 CMKLR1 ANO5 SYNPO NOL3 CTF1 CD53 GGTA1 HLA-DQB1 SSC5D PECAM1 PODXL VSTM4 FADS2 ARSI DOCK2 CARD6 FCER1G PLCD1 ANGPTL2 IL10RA PIK3R5 C1QTNF7 HMOX1 KITLG PCDHB7 DLX3 MME SH2D3C MSC ST6GAL1 PLXDC1 PLTP COL4A2 C1orf162 TES CD93 GIMAP8 SPON2 SLAMF8 TMEM132E MYEF2 CCDC170 KCNH3 EMB P2RX7 ALOX5AP CLEC2B CD24 GIMAP2 DOK3 ZYX KCNJ5 VWCE PLAU LPAR5 ATXN1 WDR54 TLR1 VAV1 PYCARD MS4A7 TRPM2 HLA-E HLA-DRB5 BNIP3 SLC7A8 P2RY6 GAL3ST4 MS4A4A DENND2B RUNX1 F13A1 ARHGEF15 ENG ACSM5 IFI16 LTK TLR7 GAS6 OXCT2 DSE FUCA1 ANKRD37 NID2 PROK2 FCGR3A CYSLTR1 GPNMB CYP2S1 RCSD1 COL6A1 PNMA6A LAIR1 TNFRSF1B CXCL12 HTRA1 APLNR CAPG OLFML1 ARHGAP25 TBX15 PIK3CD DLX2 SESN2 ARHGAP28 CRISPLD2 KIAA1958 PCED1B FADS1 TRIM7 ACVRL1 MMP11 IL34 HHEX SPARCL1 SEMA3G TTYH3 VSIG4 LAMP2 SNAI2 HLA-DRA SLC40A1 POU2F2 LMO2 GIMAP6 CDC50B AEBP1 KLHL4 GJA5 CX3CR1 PLXDC2 HES6 JAG2 OLFML2B TAGLN MFAP4 RPS3 PDP1 ZNF692 TAX1BP3 ADA2 JAZF1 TXNIP MAF SLCO4A1 HCST ARHGAP22 PODN SLC9A9 LY86 C1QC CENPT POSTN PLXNC1 ENPEP NCF4 KAZALD1 S1PR1 PILRA CHML SIGLEC7 TRIM22 SAMSN1 SAPCD2 MYBL2 CNKSR2 PANX3 AOAH HRCT1 SOD3 TPD52 CELF2 BIN2 GGT5 FIBIN THEMIS2 GSTP1 C3 CLEC7A COL11A2 SBK1 SNX20 ARHGAP24 RHOJ TNFSF8 TGFBR3L LILRB1 DAB2 FOXP1 ITPRIP LYL1 NIPAL2 KCNJ3 HPGDS EPAS1 DRAM1 CFH IRF5 EDNRA DIPK2B FXYD6 MITF GALNT10 KLHL23 LTBP2 INSC C1orf198 RAB3IL1 HAVCR2 PCDH1 SIGLEC1 HSPA12B MMP19 CPM GIMAP4 FCGR1A IL2RA PLVAP IGDCC4 H2AC25 AIF1 BAMBI C1R ADAP2 HLA-DRB1 HPCAL1 PLPP1
